Source: Rummagene, which extracts columns of genes from supplementary tables. Genes are given as human symbols even where the study used another organism, and not in the table's order.

Genes (9): ATF4 DDIT3 GADD45B GDF6 PMAIP1 PPP1R15A SGK1 SULF1 XBP1
Column: medi-103-e38886-s001.docx-1-Genes

Genes (7): APH1A BRD1 LHPP NFX1 ORAI3 PCBP4 SERGEF
Column: medi-103-e38886-s001.docx-3-Genes

Paper: PMC11398797
